Paper: PMC6459490
Gene lists read by software from the paper's tables and supplementary files (Rummagene). Names were converted to human gene symbols, whatever the organism studied; row order is not kept.

Column: pbio.3000219.s009.docx-0-mRNA
Caption: potential structured regions in the open reading frames (ORFs) shortly after the start codons (**S2 Table**)  (Related to Fig 2) Analysis of structured regions in ATG mRNAs within the core molecular machinery of autophagy by SPARCS.ATG, autophagy-related; SPARCS, Structural Profile Assignment of RNA Coding Sequences.(DOCX)  Click here for additional data file
Genes (10): ULK1 ATG10 RB1CC1 ATG5 ATG7 ATG13 ATG3 WIPI1 ATG14 ATG12

Column: pbio.3000219.s011.xlsx-Fig_S4A-Relative_mRNA_fragment_enrichment
Caption: 0.001. (See also S1 Fig and S1 Table; raw numerical values are shown in **S1 Data**)  The numbers correspond to the indicated ratios for each individual experiment (#1–3) along with the average, SD or SE, and statistical significance value.WT or vehicle (DMSO)-only values were set to 1.0 (or to 100%), and other values were normalized to the WT where indicated. DMSO, dimethyl sulfoxide; WT, wild type.(XLSX)  Click here for additional data file
Genes (11): ATG10 ULK1 ATG7 BECN1 ATG5 ALG9 RB1CC1 ATG14 WIPI1 ATG3 ATG12
